Source: Rummagene, which extracts columns of genes from supplementary tables. Genes are given as human symbols even where the study used another organism, and not in the table's order.

Genes (9): PIP, ACTB, AGPAT1, ANXA2, HRNR, TET1, HSPD1, JUP, DCD
Column: jcav08p0314.nxml--Protein
Caption: the analyses, which were immunoprecipitated together with β3GnT8 but not with the control. Table **2**  Identification of potential interaction partners of β3GnT8 by LC-MS/MS analysis in different gastric cancer cellsACTBJUPDCDANXA2PIPHRNRTET1AGPAT1HSPD1

Paper: PMC5327381
